Paper: PMC7647627
Source: Rummagene, which extracts columns of genes from supplementary tables. Genes are given as human symbols even where the study used another organism, and not in the table's order.

Column: medi-99-e23099.nxml--Gene_symbol
Caption: type of CT enhancement was significantly related with the expression of NEK2 (P < .00**1**)  The gene expression in patients with HCC and multi-slice CTNEK2LowHighANLNTOP2ACENPFASPMCDC20CDK1CCNB1ECT2CCNB2
Genes (10): CDC20, ECT2, ASPM, TOP2A, CENPF, CCNB1, NEK2, CDK1, CCNB2, ANLN
